Paper: PMC11490020
Source: Rummagene, which extracts columns of genes from supplementary tables. Genes are given as human symbols even where the study used another organism, and not in the table's order.

Column: 13048_2024_1522_MOESM6_ESM.xlsx-GO_CC-geneID
Genes (25): TNNT2, NRAP, GPC6, BIN2, C1QTNF7, CHRNA9, ROPN1B, NOX4, GUCY2F, ATP2C2, SULF1, LY6K, TREML1, SMARCA2, BEX4, PIWIL2, CPLX2, NRXN1, ESPN, ACKR2, SERPIND1, ATRNL1, ATP1A2, RPH3A, DHRS9

Column: 13048_2024_1522_MOESM6_ESM.xlsx-Reactome-Submitted_entities_found
Genes (44): SEMA5B, DKK2, GALNT15, SMARCA2, AGMO, EPHA3, PIWIL2, KCNJ15, LY6K, SERPIND1, TDO2, ENPP3, ZIC1, NOX4, LMO3, GADL1, ST8SIA1, NMBR, AADAC, EYA2, NOBOX, SLC6A20, PCK1, AR, ACKR2, GPC6, TREML1, IL1B, GUCY2F, THRSP, NRXN1, CHRNA9, BBOX1, VIPR2, RBP2, TNNT2, OR13C2, NPAS4, ANO3, RBP4, BIN2, SLC5A9, LCN15, DHRS9
